Source: Rummagene, which extracts columns of genes from supplementary tables. Genes are given as human symbols even where the study used another organism, and not in the table's order.

Genes (22): SNAI2 DCN PMP22 COL5A2 SPARC COL6A2 FN1 COL11A1 COL5A1 COL1A1 VCAN PLAU FBN1 THBS2 SRSF1 COL6A3 S100A10 ITGA11 FAP LOXL2 EMP1 MMP2
Column: mmc1.doc-2-Name

Paper: PMC8564672
